Source: Rummagene, which extracts columns of genes from supplementary tables. Genes are given as human symbols even where the study used another organism, and not in the table's order.

Genes (10): ACOX1, ENO1, FBN1, LDHA, PGAM1, PKM, S100A10, SOD1, TAGLN2, TIMP3
Column: etat-04-1002196.nxml--Unnamed_0
Caption: cytoplasmic proteins frequently targets metabolic enzymes and often enhances their glycolytic activity (Figure 3, **Table 2**)  Targets of cytoplasmic succinylationSOD1ACOX1PKM2K311K498ENO1PGAM1LDHAK222TAGLN2FBN1S100A10

Paper: PMC10776603
